Source: Rummagene, which extracts columns of genes from supplementary tables. Genes are given as human symbols even where the study used another organism, and not in the table's order.

Genes (97): ITGA8, ITGA10, DLL1, ITGA5, ITGB8, WNT7B, MYH11, CTNNB1, WNT2, TBXT, ITGAD, ITGB3BP, WNT1, MYH7B, MYH1, WNT6, DLL4, ITGB7, WNT8B, ITGB1, PIK3CA, ITGB1BP1, TLN1, DLL3, ITGA4, WNT10A, WNT8A, NOTCH4, TWIST1, MYH14, ITGB1BP2, MYH13, ITGA9, TWIST2, NOTCH3, WNT3, YAP1, WNT7A, MYH6, DLK1, ITGA6, SOX3, MYH3, PTK2, ROCK2, ITGA1, WNT3A, ITGAL, MYH10, VCL, ITGAV, ZYX, ROCK1, MYH15, POLR1F, ITGB5, NOTCH2NLC, ITGA2, WNT9B, MYH2, CYBB, ITGA3, NOTCH2NLA, ITGB3, MYH4, NOTCH2, WNT10B, WNT2B, MYH8, MYH7, LPXN, ITGA11, WNT5B, NOTCH2NLR, WNT9A, WNT16, NOTCH1, CDC42, WNT11, NOTCH2NLB, ITGB4, WNT5A, ITGAM, ITLN1, PTK2B, ITGAX, ITGBL1, PXN, ITGAE, RHOA, ITGB6, ITGA2B, ITGA7, ITGB2, RAC1, MYH9, WNT4
Column: 12896_2021_718_MOESM4_ESM.xls-Sheet1-Name
Caption: PIK3ca, YAP/TAZ, the Rho GTPases, ROCK, and myosins, among others (Fig. 6) (Additional file **4**)  Additional file 4. Excel file related to main figure 6. Extended list of mechanotransduction-associated genes investigated in this study

Paper: PMC8507123
